Source: Rummagene, which extracts columns of genes from supplementary tables. Genes are given as human symbols even where the study used another organism, and not in the table's order.

Genes (192): LYPD1, IGFN1, IDO1, GABARAPL1, EPHA5, APOL3, KANK1, NIPAL4, CYRIA, IL11, CD200, KRTAP4-9, MAP2K6, WNT10B, KRTAP2-3, SHISAL1, CD74, CD24, TLR3, IFI27, SCARF2, PDE10A, FAM167A, HIVEP3, ANXA10, SAA2, FIBCD1, LRIG1, SLIT2, EMP1, RGS2, EBF1, PID1, PLPP3, ZNF436, CHMP1B, ZDHHC14, DPF3, HKDC1, EVA1A, PDE4D, NCKAP5, TBC1D2, KCTD18, EDN2, TVP23A, CCL20, ACSS1, CRISPLD2, RGS4, FBXO10, ARRDC3, BTN3A3, HMGA2, ZNF747, CCL11, FGF5, SCARF1, CCDC85A, ELF3, C17orf100, LRRC4C, CPNE5, PTGES, GBP2, FAT4, COXFA4L3, XKR9, SERPINE1, SPOCD1, ETS1, DDIT4, STAMBPL1, ATOH8, TGIF2-RAB5IF, HOPX, CSF2RB, F2RL1, HHIP, CFAP251, SCG2, SH3RF2, SNAI1, SPTLC3, SCHIP1, AVPI1, CFB, IL6, ANGPTL4, DIO2, CDKN1C, SLC28A3, EPAS1, RAB42, MTSS1, ADAM12, TNFSF10, REP15, ACTRT3, CYP24A1, SNAP25, FBXL2, H3-3A, ELAVL2, HDAC9, CTIF, EPHA2, XIRP1, OAF, TFPI2, SGCD, AKAP12, TM4SF1, SMOC1, NFATC1, WNK4, NAV3, SERPINB7, CITED4, ARHGAP6, SMAD6, IGFBP4, CCDC81, NR4A3, ELOVL7, GPRC5C, C11orf96, GNG4, SLC41A2, NR4A2, PADI1, DAW1, F3, GPRC5A, SYNPO, AQP3, HES1, PDGFB, TNF, EGR1, RUNX3, RGS7, METRNL, PRKCE, KITLG, NPTX1, NR4A1, ISG20, MYEOV, ID4, FLT1, FAS, SIK1, PCDHGA10, SPRY4, PAG1, STC1, NFATC2, ELK3, CSGALNACT1, ONECUT2, CREM, LTB, MYPN, SLC7A8, GREM1, NHS, SMURF2, ADAMTS12, KIAA1217, LIF, LTBP2, HLA-DRA, ANKRD1, TRPC4, PDE7B, TNFRSF11B, VCAM1, PMEPA1, IL15, DNER, BCL7A, SLC7A5, PLXNA2, MLPH, FLRT2, PDZD2, ADARB1, TRIM55, KBTBD8, PDE3A, HAS2
Column: 41467_2022_32390_MOESM5_ESM.xlsx-Genes_in_order_Fig_9g-Gene; 41467_2022_32390_MOESM5_ESM.xlsx-Genes_in_order_Fig_S16a-Gene
Caption: To compare the signatures of ligand-stimulated endogenous β**2**  Supplementary Data 2

Genes (400): RGS4, TDRD7, IL1B, NFKB1, PRRG1, CYP26B1, HLA-C, IRF1, MOB3C, LMCD1, CSF1, GIMAP2, PALMD, KIAA1217, APOL2, IFITM1, CRHBP, MPND, ZC3H12A, COL27A1, ANKRD20A1, TRPC4, CD74, C1QTNF1, NEK5, KLF6, BTN3A1, KLF4, BIK, DRAM1, CLIC5, STING1, SIM1, NRP1, CFH, FLT3LG, PLEKHA4, SLC12A7, CCDC125, ICOSLG, JAK2, GLP2R, CXCL2, FIGN, ETS1, CTSO, PARP14, S100A3, ZNF577, CHMP4C, HERC6, SAMD9, SPTLC3, SPSB1, EFNA1, PDZD2, WNT7B, ARID5A, TAP1, BIRC3, APOL4, IFI44, CD274, NFKBIA, CTSS, IFIT2, HLA-DRA, NAV2, TMEM51, IFI30, MAP3K8, USP18, RIPK2, SSTR2, ITGB6, OSR2, SOCS1, EPSTI1, DDX60, ADAMTS5, BBC3, HLA-E, SLC2A3, ELF3, LZTS1, RASGRP3, BCL2A1, APOL6, CXCL10, POU2F2, HAPLN3, IL6, ZC3HAV1, TNFAIP2, RELB, DNPEP, TAPBP, SH3BP2, SNAI2, PRDM1, TANC1, PANX1, TRIM25, TEX19, STAT2, TCAF2, NOCT, VAMP5, SLC4A4, PARP8, DTX3L, LDLR, S1PR1, RGPD6, SBNO2, PLAU, NFKBIZ, CFLAR, PLEKHA7, TIFA, LONRF1, IFIT3, RBM47, IFITM3, IKZF2, CD83, SLFN5, FLT1, SELPLG, CXCL3, GFPT2, RNF19B, CXCL11, UBE2L6, SCN9A, BTN3A3, ZDHHC14, NOS1AP, STBD1, ISG15, USP43, PSMB10, MUC1, ETV6, SCARF1, C11orf91, CCL11, IL6ST, OGFR, CD40, CPEB3, JUNB, FST, CDC42EP4, CPNE5, TNFRSF10D, APOC1, TRAF1, REC8, GBP4, BATF3, CDKN1C, DDX60L, STARD8, GBP1, SHFL, ADAMTSL1, HAS3, IFI44L, TNF, IL7, FZD5, IL4R, VCAM1, SP100, ARHGAP31, TMEM191C, ETV7, SP140L, LTB, TNFRSF1B, PSMB8, CASP7, PHF11, CXCL1, ITK, MYD88, CD70, LAP3, IL18BP, IFI27, IFIH1, BCL3, IFNAR2, NUAK2, SOCS3, TNFRSF14, DEPP1, CD34, TRIB2, SETBP1, TRIM22, SAMHD1, CSGALNACT1, PDZK1IP1, RHEBL1, IKBKE, SOD2, MAFF, NFKB2, SAA2, PSMB9, SP110, HIVEP2, NCOA7, PKIA, IFNGR2, PPIF, SHISAL1, ANXA2R, PDCD1LG2, IGIP, GRAMD2B, CXCL8, PLSCR4, BTN3A2, SLAMF8, TMEM158, NNMT, MX1, TBX3, GBP3, CCL2, IFI6, CDCP1, C1R, SLC2A6, WARS1, TNFAIP8, OAS2, TNFRSF9, SLC25A28, GCH1, IL7R, TNFSF10, CA13, TENT5A, IL32, ICAM1, ATF3, BIRC2, PRRT2, PSME1, OAS1, ERAP2, NKX3-1, NRP2, MX2, C1S, PLPP3, SLC25A37, ROBO4, IDO1, STAT1, KCTD14, CREBRF, OAS3, NAPB, IL15RA, GAS1, CLIP2, LGALS3BP, CARD6, SECTM1, DPY19L2, CASP4, CAND2, UBD, NLRP3, GJD3, NAMPT, CXCL6, BST2, KLF13, PPP2R3B, OPTN, TNFAIP3, TESK2, TAP2, PTPN12, TMEFF2, BAK1, CXCL9, SAMD9L, ENOX1, GCLM, APOM, RNF213, APOL1, MAFB, SLC15A3, BATF2, RHBDF2, CXCL5, TRIB1, TGM2, SERPING1, XAF1, NFE2L3, TRAFD1, COXFA4L3, LIF, XIRP1, GSAP, PSME2, DMD, CD47, DUSP10, PTX3, TBX21, CIITA, VXN, HDAC9, MLKL, KDR, TRIM55, ELOVL7, IL15, IFI35, FIBCD1, ZNFX1, NAB1, CCL20, GBP5, CASP1, IRF2, TET1, GBP2, NIPAL4, TLR3, BMAL2, CDH6, CISH, PARP9, STAT5A, SERPINB2, STAT3, IRAK2, PML, TMEM229B, CLDN1, MDGA1, PRAG1, VEGFC, LGALS9, PDP1, FAS, MMP3, ZNF267, ST6GAL2, TRIM56, TNC, HELZ2, CBR3, IFIT5, IFIT1, RBCK1, RIGI, IFI16, CEBPD, TRIM38, IRF9, ZBED2, PLSCR1, NCKAP5, TNFRSF1A, AMER1, RTP4, SPDYE8, RUNX3, B2M, NLRC5, TNIP1, BDKRB1, PARP12, ADAR, PLAAT4, SAA1, APOL3, ISG20, LYN, SQOR, IRF7, DNAJB4, LRRTM2, PMAIP1, NMI, TRIM21, ZC3H12C, ZNF469
Column: 41467_2022_32390_MOESM5_ESM.xlsx-Non-transduced_IFNγ_IL1ß_alone-Gene
Caption: To compare the signatures of ligand-stimulated endogenous β**2**  Supplementary Data 2

Genes (77): NHS, ISG20, BTN3A3, NPTX1, PDE3A, CYRIA, PLXNA2, IDO1, FAM167A, GBP2, C11orf96, TM4SF1, DIO2, SMOC1, GABARAPL1, GPRC5A, SLIT2, ATOH8, NR4A3, EBF1, VCAM1, STAMBPL1, LTBP2, SERPINB7, SNAP25, CD24, PCDHGA10, PDE7B, GPRC5C, AVPI1, TRPC4, MAP2K6, TFPI2, FIBCD1, PLPP3, PDZD2, NR4A2, GREM1, KRTAP2-3, GNG4, ADARB1, IL11, IGFBP4, PID1, EPAS1, LYPD1, CCL20, NCKAP5, ARHGAP6, SCARF1, NFATC1, IGFN1, PDE4D, PTGES, STC1, CFAP251, FBXL2, SPTLC3, WNT10B, LTB, CSGALNACT1, CREM, CRISPLD2, NFATC2, HIVEP3, F2RL1, LRRC4C, CHMP1B, NIPAL4, SLC7A8, PDE10A, PDGFB, SLC28A3, CITED4, AKAP12, CDKN1C, EPHA5
Column: 41467_2022_32390_MOESM5_ESM.xlsx-Non-transduced_LB-Gene
Caption: To compare the signatures of ligand-stimulated endogenous β**2**  Supplementary Data 2

Genes (145): TM4SF1, HKDC1, EBF1, CPNE5, KRTAP4-9, MTSS1, EMP1, DAW1, RUNX3, TVP23A, DNER, SHISAL1, SLC28A3, CITED4, EPHA2, ADAM12, SYNPO, FAS, CREM, EGR1, TNFSF10, SLC7A8, GABARAPL1, DIO2, ELK3, DDIT4, TFPI2, PADI1, CFAP251, GPRC5C, PID1, IGFBP4, CSF2RB, PAG1, CDKN1C, ANGPTL4, SMURF2, ONECUT2, FAT4, OAF, KANK1, RAB42, NR4A1, TGIF2-RAB5IF, PMEPA1, RGS2, SCG2, LYPD1, LTB, TLR3, PDE4D, CCL20, ELAVL2, ADARB1, NCKAP5, NIPAL4, KBTBD8, ZDHHC14, TNF, PDE10A, CCDC85A, CYP24A1, LRRC37A, PTGES, GNG4, CRISPLD2, SLC41A2, HHIP, CSGALNACT1, HAS2, LIF, GPRC5A, WNT10B, IFI27, ETS1, CFB, GBP2, APOL3, FLT1, ACTRT3, NR4A2, FBXO10, XKR9, EPHA5, PDE7B, IL11, BCL7A, MYPN, FGF5, VCAM1, SPTLC3, KIAA1217, SMOC1, ACSS1, CHMP1B, SPRY4, KRTAP2-3, XIRP1, ANXA10, SCARF2, STC1, ZNF747, AKAP12, C11orf96, MYEOV, HES1, MAP2K6, IGFN1, NHS, ID4, PDGFB, F3, SAA2, NR4A3, EPAS1, PDE3A, HMGA2, SMAD6, METRNL, SLC7A5, FAM167A, AVPI1, CYRIA, ADAMTS12, ELF3, EVA1A, CD24, PLPP3, SH3RF2, HLA-DRA, SCHIP1, PRKCE, IDO1, SPOCD1, NPTX1, ANKRD1, CD74, C17orf100, DPF3, CTIF, EDN2, SERPINE1, REP15, ATOH8, NFATC2
Column: 41467_2022_32390_MOESM5_ESM.xlsx-DREADD-ß2AR_CNO-Gene
Caption: To compare the signatures of ligand-stimulated endogenous β**2**  Supplementary Data 2

Genes (94): CDKN1C, PDE10A, SGCD, MLPH, COXFA4L3, MYPN, PDE7B, SMAD6, H3-3A, LYPD1, TNFRSF11B, SERPINE1, EMP1, CCDC85A, AQP3, NR4A1, CSF2RB, TFPI2, EPHA5, PADI1, EDN2, PLPP3, FLRT2, RUNX3, IL15, KCTD18, CCL11, HIVEP3, DIO2, PDE3A, MAP2K6, KRTAP2-3, NHS, CCDC81, CYRIA, CCL20, IGFBP4, SPTLC3, ELOVL7, PID1, TM4SF1, SMOC1, TNFSF10, AKAP12, CFAP251, SLC28A3, CSGALNACT1, IGFN1, FIBCD1, CD24, HAS2, NFATC2, LRIG1, NIPAL4, ZNF436, FAM167A, HDAC9, TBC1D2, SIK1, XIRP1, KITLG, PDE4D, CRISPLD2, MTSS1, NR4A3, ARRDC3, GPRC5C, DAW1, CD200, WNK4, HOPX, F3, EGR1, SCG2, RGS4, NFATC1, SPOCD1, NCKAP5, IL11, ID4, NPTX1, IL6, CITED4, SNAI1, NAV3, RGS2, PTGES, CHMP1B, RGS7, ANKRD1, FGF5, AVPI1, SHISAL1, TRIM55
Column: 41467_2022_32390_MOESM5_ESM.xlsx-DREADD-GPR65_CNO-Gene
Caption: To compare the signatures of ligand-stimulated endogenous β**2**  Supplementary Data 2

Genes (271): TACR2, MTNR1A, OPN4, S1PR2, P2RY1, S1PR5, ADRA1D, RXFP4, PTAFR, P2RY2, ADRA1B, CYSLTR1, TAAR8, ACKR1, P2RY4, GPR33, PROKR1, AVPR1B, SSTR1, CHRM2, BRS3, HTR4, NPY2R, GPR88, AVPR2, TACR3, SSTR2, SSTR4, GPR12, FPR2, P2RY11, PTGER3, HTR1B, UTS2R, F2RL3, GPR22, HCRTR1, OPRK1, AVPR1A, ACKR4, TAAR2, GPR152, OXGR1, CXCR6, CXCR2, MC2R, MTNR1B, GPR35, GPR132, SSTR3, GPR39, CCR7, GPR101, NMBR, DRD4, TACR1, S1PR3, P2RY10, OPN5, CCRL2, F2RL1, GPR68, GPR25, GPR27, KISS1R, GPR153, SSTR5, MC5R, BDKRB1, RXFP3, CMKLR1, GPR174, HTR5A, CCKBR, CNR2, FFAR2, GPBAR1, GPR55, PTGIR, CCR8, MRGPRD, MLNR, CXCR1, GPR50, GPR149, LPAR4, BDKRB2, TRHR, NTSR2, LPAR2, GPR62, OPRD1, DRD5, LTB4R2, NPY1R, MAS1L, CXCR3, PTGFR, ADRA2A, CHRM1, HTR1F, TAAR1, CCR3, GPR42, HCAR1, TBXA2R, RXFP2, GPR37, GPR37L1, CCR10, CXCR4, GPR45, GPR6, PRLHR, TAAR5, C3AR1, MC4R, GPR61, NPSR1, FPR1, P2RY12, S1PR4, ADRB1, HTR7, CCR2, GPR135, TAAR6, HCRTR2, NTSR1, APLNR, FFAR3, HRH3, MAS1, P2RY13, NMUR2, CCR1, P2RY6, NPBWR1, MRGPRX4, GPR34, GPR82, GPR151, CMKLR2, EDNRA, F2RL2, CYSLTR2, HTR6, OXTR, GPR142, PTGER4, MRGPRF, NPFFR2, HCAR3, PTGDR, CNR1, TSHR, LPAR1, XCR1, HTR2A, NPY5R, GPR32, P2RY8, GPR17, GPR173, HRH1, LPAR5, HRH2, LTB4R, CXCR5, C5AR2, SUCNR1, FFAR1, NMUR1, CCR9, GPR3, PTGER1, GPR176, MC1R, LGR6, MCHR1, TAAR9, GALR2, GALR3, GPR18, GPR20, GPR15, CCKAR, MRGPRX1, GALR1, S1PR1, MRGPRE, OPRL1, CHRM5, LHCGR, F2R, CCR4, CHRM4, GPR85, GPR139, GPR171, GPR83, PTGDR2, ADRA2C, PTGER2, AGTR2, GPR146, ADORA2B, HTR2B, GPR150, LPAR3, FSHR, LGR4, NPFFR1, MCHR2, GNRHR, DRD1, ADRB3, GPER1, NPY4R, GPR161, LPAR6, HTR1E, P2RY14, GPR4, OPN3, PROKR2, GPR87, MRGPRX2, ADRA2B, GPR63, GPR78, FPR3, MRGPRG, AGTR1, GPR75, GPR31, GPR52, LGR5, ACKR3, ACKR2, GPR162, ACKR5, GPR26, CCR5, HTR1D, HTR2C, GPR141, GPR19, GPR119, CCR6, GPR160, OPRM1, ADORA2A, HRH4, FFAR4, NPBWR2, EDNRB, C5AR1, GHSR, CHRM3, GPR148, OXER1, MRGPRX3, HTR1A, GRPR, RXFP1, QRFPR, DRD3, GPR21, MC3R, ADORA1
Column: 41467_2022_32390_MOESM4_ESM.xlsx-Signaling_Domains-GPCR
Caption: (green) upon CNO stimulation. c GPCRs consist of seven transmembrane domains, three extracellular loops (ECL**1**)  Supplementary Data 1

Paper: PMC9378622
